Gene lists read by software from the paper's tables and supplementary files (Rummagene). Names were converted to human gene symbols, whatever the organism studied; row order is not kept.

Genes (10): PSEN2, SNCB, RAB39B, TRPM7, ATP6AP2, WDR45, CYP2D6, DRD4, DCTN1, DNAJC13
Column: 12859_2018_Article_2040.nxml--Gene
Caption: We searched the literatures to support our predictions, the results are showed in Table **4**  Predicted top 10 new genes for Parkinson’s disease by IDLPDNAJC13CYP2D6DRD4RAB39BTRPM7SNCBDCTN1ATP6AP2WDR45PSEN2

Paper: PMC5806269
